Paper: PMC9795151
Source: Rummagene, which extracts columns of genes from supplementary tables. Genes are given as human symbols even where the study used another organism, and not in the table's order.

Column: 210_2022_Article_2370.nxml--Gene_symbol
Caption: identified as EGFR, SRC, ESR1, CCND1, ERBB2, PTGS2, PIK3CA, MMP9, MDM2, and MCL1 (Fig. **5**)  The top 10 core targets of B. striata in treating ulcerative colitisEGFRSRCESR1CCND1ERBB2PTGS2PIK3CAMMP9MDM2MCL1
Genes (10): PTGS2 SRC MMP9 ERBB2 EGFR CCND1 MDM2 PIK3CA ESR1 MCL1
